Paper: PMC9034679
Source: Rummagene, which extracts columns of genes from supplementary tables. Genes are given as human symbols even where the study used another organism, and not in the table's order.

Column: MGG3-10-e1921-s003.docx-0-BCS1L
Caption: Table S2  Click here for additional data file
Genes (70): MTFMT, CLN5, DMAC2L, PCCB, KCTD14, RNASEH2C, MTRFR, NPC2, BCKDHA, CYP27A1, ME2, TARS2, APIP, GCSH, ALDH6A1, FA2H, SUCLG1, COX19, SLC2A1, TMEM126A, CAV3, PET100, MOGS, DLD, MPC1, CYC1, COX6A2, AGXT, PPOX, CPT1A, ABCB7, HLCS, DOLK, ACAD9, ETHE1, HSD17B3, NDUFB4, COQ5, LYRM4, SLC6A8, NDUFC2, COG7, SPART, HADHA, GNPAT, UQCR10, SGCD, ACADVL, UQCRQ, MECP2, NDUFA2, POLG, GAA, SLC25A16, COX7B, XDH, MYH7, NDUFA9, NUBPL, TWNK, ALG1, PUS1, ATXN7, PEX13, ETFA, ATP5PD, ATP5F1C, CYBB, MMUT, STAR

Column: MGG3-10-e1921-s003.docx-0-COX10
Caption: Table S2  Click here for additional data file
Genes (72): NDUFS8, PC, UQCR11, ABCD1, NUP62, SLC12A3, AASS, NEFL, CYP27B1, COG8, COX7B, ETFB, ALDH3A2, SLC7A13, NDUFB5, ECSIT, TIMM8A, GPHN, ATP5F1D, AIFM2, MTO1, CPT2, COX6B1, MLYCD, CYP7B1, NDUFAF7, AMACR, CARS2, SCO1, TMEM126B, DNAJC19, PRODH, HADHB, CDKL5, POLG2, MARS2, NAGS, TYMP, CYCS, TMPO, MFN2, ATPAF1, NDUFA3, PDHX, COX20, KIF1B, NDUFAB1, RARS2, TRMT5, PHB1, ACSF3, HSD3B2, DPAGT1, ATP5ME, GLDC, COQ6, CLN6, RRM2B, BCKDHB, SLC2A10, FAM161B, NDUFS1, YARS2, MPDU1, IARS2, GAD1, APTX, SLC25A19, SPG7, ALG12, B4GALT1, GFER

Column: MGG3-10-e1921-s003.docx-0-COX15
Caption: Table S2  Click here for additional data file
Genes (71): GYG2, CHAT, UQCRB, TOP1MT, ABHD5, COX7B2, UCP3, SLC33A1, ATP5PF, MPI, HCCS, NDUFAF1, COA5, COQ10A, OPA3, NDUFB6, PDHA1, PPM1B, MMAA, NFU1, KIF5A, AK2, ABAT, COX6B2, EARS2, ATPAF2, RUBCN, SLC25A20, REEP1, AKR1B1, GK, SDHA, COQ7, FBXL4, AMT, DPM1, PKNOX1, NDUFA1, OAT, SLC16A2, ALG2, IDH2, UBE3A, ATP5F1E, DARS2, TSFM, SCO2, ARMS2, PDSS1, MFSD8, COX4I1, CLN8, D2HGDH, BOLA3, HSPD1, GAMT, SDHAF1, IDH3B, MIPEP, OPA1, SLC7A9, SUGCT, SPTBN2, NARS2, CRYAB, CRLS1, YJEFN3, NDUFS2, ETFDH, NDUFB1, COXFA4

Column: MGG3-10-e1921-s003.docx-0-FOXRED1
Caption: Table S2  Click here for additional data file
Genes (69): FECH, CYB5R3, PDHB, BRAF, ATP5MF, PLP1, MPV17, HACL1, NDUFS6, ATP5PB, RYR1, SURF1, NDUFA10, ALAS2, COX7C, NDUFB10, MGAT2, LARS2, CMC1, COX6C, NDUFB7, ARG1, ACAT1, SLC25A22, SLC19A2, TPM2, DBT, OTC, SLC35A1, DCX, ALG3, RFT1, PPT1, PDSS2, COX11, UCP1, ELAC2, TACO1, MMAB, HK1, SLIRP, ITPR1, COX4I2, TUFM, DPM3, IVD, UQCRC1, CTNS, SUOX, GLRX5, LYRM7, COQ8A, FGF14, TAT, ACADL, ATP5IF1, SDHAF2, NIPA1, OXA1L, UROS, AKR1D1, NDUFA5, SERAC1, NDUFAF2, PNPT1, MRPL3, ATL1, RANBP2, CHKB

Column: MGG3-10-e1921-s003.docx-0-LRPPRC
Caption: Table S2  Click here for additional data file
Genes (71): UNG, TMEM70, SOD1, TFAM, MMACHC, ACSL4, PMM2, PAFAH1B1, HMGCL, ALDH1B1, SLC25A12, NDUFB8, ALG6, ECHS1, SLC19A3, SAMHD1, CYP11A1, MTHFD1, NDUFA6, NDUFV1, TTC19, TPP1, MGME1, GDAP1, UQCRC2, ATP5MC1, ATP5MG, ASL, COX14, LETM1, OXCT1, ZSWIM7, NDUFB11, COX7A1, COQ2, ATM, DLAT, SDHB, NDUFAF3, COX5A, KARS1, COX8A, BTD, HARS2, SLC25A3, ALDH18A1, PDP1, FOXG1, RMND1, SLC35C1, TXN2, COA8, FARS2, MRPL44, CHMP1B, NDUFS5, NKX2-1, PHYH, ACADM, DGUOK, MAOA, WARS2, DECR1, CMC2, GLUD1, UCP2, GATM, NDUFA11, CTSD, PREPL, COQ9

Column: MGG3-10-e1921-s003.docx-0-NDUFS3
Caption: Table S2  Click here for additional data file
Genes (71): SPAST, PDX1, SLC25A38, XPNPEP3, GFM1, ATP5MGL, GRHPR, SLC3A1, VARS2, NDUFAF4, NDUFB2, KCNC3, MOCS1, ALG8, ISCU, TFPT, AARS2, GPD2, SDHC, ATP5F1A, MCCC1, COX8C, SLC25A13, UQCRFS1, HMGCS2, GFM2, TRMU, ACADS, EIF2AK3, NMT1, ASS1, NDUFV2, ALDH4A1, MMADHC, COA5, COX5B, PARL, ADAP1, SARS2, MTPAP, CYP11B1, C10orf53, COX7A2, UQCC2, ALDH2, FH, LMBRD1, PNPLA2, CPOX, HAX1, NDUFB9, NDUFA7, COQ3, NDUFA12, DLST, ATP7B, COX17, RNASEH2A, SFXN4, ATP5MC2, FTL, WASHC5, PRKCG, CISD2, GCDH, CYB5A, MRPS16, SLC22A5, DMPK, PINK1, PANK2

Column: MGG3-10-e1921-s003.docx-0-NDUFS4
Caption: Table S2  Click here for additional data file
Genes (67): PNKD, GCK, DMGDH, SCN1A, CAPN3, SLC52A1, TTBK2, SLC25A4, SPG11, UQCRH, FXN, CYBA, COQ4, ATP5MC3, HFE, PCCA, HSD17B10, SLC25A26, ACADSB, AIFM1, MRPS22, DNM2, SUCLA2, ATP5F1B, ATXN10, MTRR, ALG9, NDUFAF5, NDUFC1, MOCS2, SLC25A15, SLC29A3, COX7A2L, NPC1, TK2, NDUFA13, AFG3L2, ELOVL4, MAPT, COG1, NDUFV3, NDUFB3, MUTYH, LDHA, LIAS, HADH, GTPBP3, AUH, SDHD, ATP5PO, UQCC3, CPS1, CLN3, ALDH7A1, KCNJ11, PARS2, MCCC2, ZFYVE26, FASTKD2, PTCD2, NDUFA8, RNASEH2B, PNPLA3, COX6A1, GLA, COX18, ALDH5A1

Column: MGG3-10-e1921-s001.docx-0-Gene
Caption: Table S3  Click here for additional data file
Genes (5): TK2, TWNK, POLG2, POLG, RRM2B
